Paper: PMC10117100
Source: Rummagene, which extracts columns of genes from supplementary tables. Genes are given as human symbols even where the study used another organism, and not in the table's order.

Column: msphere.00056-23-s0009.docx-0-GENE
Genes (22): MDM2 MAFB RIC3 TEX15 IL20RA SFMBT2 ZMAT3 BCL2L11 WASF3 PTEN CDKN2D ANKRD22 PRR15L STC1 NR1D2 GAD1 RBM44 ZNF540 CCNG1 LANCL3 CDKN1B MINAR1

Column: msphere.00056-23-s0008.xlsx-2B-Supplementary_Table_S2B_mRNAseq_analysis_genes_significantely_downregulated_upon_E2F4-5_knockdown_in_38HK
Genes (1745): SERPINE2 PYCR1 MPG INHBE DCAF16 TGFB1 COX18 FBXO21 ELF1 SLC1A4 PTPN9 SIGMAR1 SERINC5 RAD23A AFAP1 PTK6 DDX60 FHL3 FAM120C MMP2 NOS3 PCDH1 VPS52 RNF208 NBR1 INHBA COQ8B MGAT2 SQOR PIK3CB ASL SLC13A3 CAVIN3 ABRAXAS1 STIMATE-MUSTN1 INTS3 ZNF467 UNC13D ARHGAP29 VAPA UTP6 WDR25 JDP2 RPP25 STK10 IDH2 PSMD10 PTBP1 CLK3 ITGAV ZNF488 NDUFV2 GCHFR CLDN4 GVQW3 C6orf132 ANXA8 SEC61B PTPRN CDT1 EMC4 RGL3 PHYH CSNK1A1 TNFAIP2 LBHD1 KRT83 AKR1C2 PGM1 METTL8 KLK10 RIOX2 ACTR1B ZFP62 MCM3 DALRD3 EPHX1 TNNI2 ITPK1 ZNF587B PPOX NIBAN2 IL24 FAM114A1 NFU1 ASGR1 MAP4K4 WNT9A P4HA1 DAZAP2 RECQL5 USP40 NUDT12 MBNL2 THSD4 C5 AKT3 TMEM141 CCDC15 TMEM106A DTX3 CDKN2C KCNN4 UPK1B S100A14 NUDT19 XDH MMAB IL1RN PNPLA4 STK39 COPZ2 IGFBP7 DLST THOC6 ACADVL ULK2 RMI2 CTSB POTEF LMNA RADX ALS2CL SLC50A1 UQCRC2 PNPO LGALS7B ALDH4A1 ATF6 BGN SIRT3 CPNE3 KIZ KCNAB3 DOK4 S100P GLT8D1 SORBS3 IDI1 AASDH DHX37 TTC27 ADD3 SPP1 EFEMP2 JOSD1 TXN SYT12 PCK2 TRIM25 MVP PRPH DNAJC22 ACSS2 TMEM183A NAAA OAS3 NSL1 SLC24A1 TRIB1 LETMD1 CTSH NRG1 PARN TSPAN1 B4GALT7 RARA ANXA2 KLHL21 ALOX12B CDKN3 SYMPK MCM2 SLC43A3 FLNC FRA10AC1 KLK1 RANGRF AIFM3 CEP290 MGAT4B WDR54 TEX264 OARD1 ERN1 MCM4 EIF2S2 LARS2 CYP24A1 HLA-E PIGL TK2 CDA TRIM66 PAPSS2 TMEM200B YIF1A PDE6D MDGA1 MRPL10 CAPN12 SRRM3 AGAP2 CLSTN3 FANCL COX5A FTH1 WDR24 ICA1L ARL6IP6 PC RRM2 STMN1 GUCA1B HGH1 RBCK1 RBM12 TIMP1 SUMF2 ANXA10 CYB5R1 NCSTN SIAE H6PD PRIMPOL TOMM34 STRADB DDRGK1 HACD3 SLC35H1 PCED1B CFAP263 KCTD12 CAV2 LAMP2 UNC45A POLD4 ABHD17C CPSF3 GOLM2 SLC37A2 IFIT2 CFAP36 HMGN2 ZBED8 METTL25B CRABP1 CCNC RPP25L MAN2A2 TRAFD1 ARAP3 PHETA2 CCDC80 NAA38 ENDOV DTX4 TNNT1 ERO1A PHLDA3 STAT2 HOOK3 ITGA3 CABYR MED15 PTPN6 CCDC51 PDLIM1 CCDC78 ATP6V0E1 UBE2H BCDIN3D RHNO1 TATDN3 METTL15 NT5M GSTA4 NOC4L ADAM15 EIF1AY PLCB3 HMBS NUP188 FBLN2 TEAD2 TPP1 CCNA1 ITGB1BP1 PKLR TTLL12 P2RX4 ABHD18 RAP1GDS1 PLAUR GRHPR NDRG3 ACTR8 STEAP1 TBL2 C14orf93 RAD52 PTGR1 GPRC5A RNF187 DERA TK1 ABCA4 MMP14 PPARA SDHC ERLIN1 RNF24 BBS10 TMEM44 DDX59 C2CD4C HOXA1 MAPDA TKFC SLC9A8 RETSAT KLK5 SRPX2 CYP2S1 RRAS KCTD11 HR RNF170 TTC32 TTC33 ECI1 DENND3 OSGEPL1 YIPF3 FPGS APOE RCC1L RNF135 DESI1 ABCA7 IAH1 ARNT FAM167A PIM3 NDUFB10 HOXC12 SLFN11 ACOT11 CYTH3 AARS1 RCN3 WDSUB1 CTSS GRIN2D POT1 LEMD2 EFCAB11 AKAP7 KIAA0586 LOXL2 MED29 LGR4 TGM2 LPXN ACOT7 SPDEF TJAP1 NOB1 TSC22D1 FDPS ALDH9A1 RIN1 PEX12 ABCB10 QTRT1 NRN1 CRABP2 SMOX SIRT5 COL13A1 FBF1 DAP ALDH1A3 FOXE1 B3GNT3 PRKACA IGFBP3 PHF3 SLC29A3 COL17A1 XBP1 PROSER2 PMVK CMTR1 UHRF1 TRIM69 PCYT2 TOM1L2 TLCD1 CDH11 THOC7 LAMC2 MRPS16 TAF12 SLC35C1 VRK1 WNT7B ETFB GLE1 HIF1A ATIC PSMB10 CEP104 LRG1 BET1L STX5 CTF1 TRAPPC3 PRIM1 S100A4 PINK1 IMPA2 DNMT1 ZFPL1 ORAI3 CYSRT1 SOCS2 HMGCL ERLIN2 CNOT8 ANAPC16 EMP3 KDELR3 KRT80 SLC9A5 DOC2A NEURL1 MTHFD1 TNS2 OIP5 NDRG1 CDPF1 FH SMIM14 RAB21 RTN4R SEC24C WNK4 MST1R MANF LCA5L SLC37A4 KLHL12 HFE YEATS2 ASS1 FN1 TMC4 ARCN1 BCAR3 PLCD1 INAVA EXOSC1 LCN2 GTF2F2 TMEM185B SLC9D1 CXCL10 TMEM14B TDP1 ACSL4 CORO1B KRT8 ASH2L FAM50A TLE1 MED11 ITPKC TADA3 KLK6 MAP3K13 ABR KCND1 FSTL3 OSER1 RTN4IP1 DCTN2 HSBP1L1 HIGD1A TRIOBP PARP6 XRCC1 SWI5 TSKU ELF3 KCMF1 C1QTNF6 HMGCS1 PEX2 TOR4A SYTL4 FIBP MTHFD2 MYH3 PIGB AKT1S1 TTC19 MXD4 RTL10 MIF4GD THBS1 SMIM19 PDSS2 GTF3C3 ASCC1 NT5E FGFBP1 ALDH3A1 TNFSF13 SPSB2 CELSR2 SRBD1 HSD17B8 ZBTB43 FAM234A LGALS3 MISP NADK2 SERAC1 ZC3H12A SIL1 PCGF2 CIB1 CHEK1 DHX58 SLC25A11 MST1 CARNMT1 THEM4 TRIB3 POLM RINL TNFSF12 PMAIP1 SNX9 UFSP2 STYXL1 TMEM38B EPB41L1 PELI3 RFC2 PLPP5 PPP1R35 TNIK HPS4 UBC WIPI1 PIR PBLD KICS2 PDLIM4 OAS2 MRPL1 PRSS16 TCFL5 XYLB KLHL27 DPH5 HAUS2 NEK8 FBXW4 OXLD1 IL31RA SLC2A4RG PPP1R12C HMGB2 PLSCR1 AKIP1 FERMT1 ARHGEF9 TIMMDC1 CSRP2 OXA1L FBXO27 TMEM107 LTBP2 MYOF MKRN1 MGLL TMEM42 HNRNPC CDC6 ATP2C2 CDCA7 AP5M1 ABHD3 TMEM139 RGS19 TPBG MPPE1 RBM28 PVR HSD17B7 PAN2 EPG5 RNPEP LDLR ALDOC GMPPA NCAPG PTK2B MAN1B1 UNC119B TMBIM6 CCNDBP1 ISCA2 GSTZ1 LRRC8A PEX6 ERBB2 DCAF12 SDC1 PHTF2 NDUFC2 GPR107 LHFPL2 POLD1 DENND2A PCOLCE PIK3C2A IQSEC2 SMC1A HACL1 PLOD1 DRAP1 AP3S2 ZNF358 ANO9 DDB2 RGS20 MICAL1 ENO3 IFI27L1 DLL1 RHBDL2 NALF2 UNG RTCA TRPV2 TSPAN6 PAQR6 HMGA1 TGFA METTL5 ACP7 EHBP1L1 MT1X PRICKLE3 ANO1 BMAL2 PDIA5 TM2D3 SPACA9 TCP11L2 MMP19 ANGPTL2 TFCP2L1 ALKBH3 UNC5B LXN CDC20 GLO1 CLIC3 VCL PLEKHB2 CLMP B3GNT7 UACA BORCS5 HEXIM1 SLC16A5 SNCA COL1A1 AVPI1 RAB6A AMOTL2 INCENP TTC22 MRM1 CAPRIN2 REL D2HGDH MLPH SLC67A1 LTBP3 PACSIN3 ATF2 ASB9 DARS2 YBEY DOK1 QNG1 BOLA1 FOSB CENPM COL8A1 DMC1 ALG5 AP2A2 PPP1R3E MT1E PNPLA3 ABITRAM P3H4 FAM216A BAIAP2 PSPN ZYG11B SEC23B PCED1A DIMT1 ZCRB1 GGPS1 VIPAS39 AMACR EIF2B3 FAM117A LPCAT4 IDH1 GDPGP1 ELP6 PEX39 MAGED1 SLC7A8 ZNHIT6 SREBF1 ZNF623 PLD2 ACTN4 ECH1 PEX1 BCKDHB RAB2B HSPA1L CDCA7L CD151 PTK2 MFSD1 LIAS PDP2 RARG HMG20A RPL10L ZMYM3 KRABD4 JOSD2 NUDCD3 ERG28 APOC1 P3H1 PCYOX1 INHA PHLDA1 CBY1 TNS4 SOX13 CHML APOBEC3G HMGN4 PRR11 TAF15 PTGS1 TMEM143 ABCC3 DGKQ POU6F1 PRRX1 RNASEH2B NOL3 COL27A1 ITGB5 FITM2 LSS TRPT1 DUOX1 PPP1R11 ATRAID BHLHE41 GRB7 SLC16A3 DUT E2F4 HSP90AA1 NRP2 AZIN2 CYB561A3 INO80C INTS14 FLII CKB HID1 NMNAT1 ABHD8 SERPINB6 EPN2 FADS1 SLFN5 TBC1D22A CZIB TSPAN15 HGS GCLC CHCHD5 SMIM29 EML2 MAGED2 LYRM1 EGLN1 SF3B3 MSRB2 FARSB DEPP1 AZIN1 GOLGA5 ST6GALNAC2 PFKFB2 TRIM41 VASH1 MANSC1 ECM1 CCDC25 FKBP10 MAP1A ADAM8 CREB3L4 HOXA2 NHSL3 PXN PLP2 ESYT2 DUSP6 PRNP SNX17 STX4 YIPF2 ACO2 HAUS4 NANS PTTG1IP TINAGL1 CMC1 COASY ADAMTS12 PSMD4 MTHFR IGFBP6 SLC38A5 BRD3 SLC25A35 MPI EPOR HPS1 AFAP1L2 CDK5RAP3 DHRS1 NDUFA6 ACTBL2 IMPACT SDSL TMEM255B BSCL2 RAD17 ANGPTL4 YWHAQ RFXAP DNAJB1 FAM149B1 CTH BIK PNO1 MT1F PAQR4 CLMB MAP2 SYTL3 CFAP20DC HCFC1R1 ADM2 PPP1R15A PAQR7 PTPRB EPHA2 ZDHHC24 TIMELESS CCHCR1 ADAM9 DHRS4 HGSNAT CAPN2 SH3D19 FUNDC1 IFRD1 GPR173 WASL E2F5 SH3PXD2B KIFBP ITGB1 PIH1D1 NGFR LRRCC1 RINT1 CHAC1 WNT10A CDK19 MMP28 C17orf58 SEC14L2 DAB2 GUF1 OBSL1 KRT15 SNRPE RHBDF2 CMTM7 ZSWIM1 ALDH1L1 TUBG1 INSIG1 RNF215 CBFB MCM7 RIOK3 SLC1A5 GSDMB ARHGEF40 GMIP COL4A6 MAP2K4 VARS1 UGDH TMOD3 ARPIN RABIF RAET1L SHARPIN GORASP1 MRPL40 INTS13 MRPS11 RASEF HBEGF PARP3 KIF3B KDM7A SERPINB3 HEMK1 HAT1 PLPP2 CAPS TTPAL PRDX5 TUBGCP2 ERCC1 SLC43A1 IL7R ERMARD TSC22D3 UFL1 DDIT3 KLC3 PMP22 SPTLC3 RGCC CAST PPM1N DLK1 MARCKSL1 ACADS MATN3 WDR55 THBD CLDN7 PRSS53 MMP17 ANXA7 PTHLH CEP44 COMMD2 ARF4 PRR15 SEMA6C WDR18 OSBP2 ACAP2 GLRX PRSS23 CCDC69 MYO7A TM9SF3 CPT2 HAUS1 SLC35F6 PHF8 MCTS1 FBLIM1 NUDT16 SOAT1 MELTF THBS3 ABAT GPSM1 MYH15 FADS2 SCNN1A LAMB2 CAMK1 ARHGAP12 SDHAF4 NPAS2 PWP1 CBR4 DDX39A MYEF2 CAB39 TWF1 GSTK1 OCIAD2 FOXJ2 SYNE3 GPRC5C GALNT12 TRIM6 TLCD2 PLAC8 C12orf57 FOXJ3 RAB32 NT5C3A LCK MCU SIRT1 SEL1L3 SOX15 APOBEC3F PEX10 FOXQ1 RPUSD3 ITGB2 DFFA STAB1 G6PC3 LLGL2 MID1IP1 OPRL1 ALDH3B1 NOL8 ANXA3 OCEL1 RAB23 ZKSCAN1 MRC2 USP11 C1orf116 LPCAT3 HTATIP2 YIF1B ARHGEF2 PSMB4 PSCA CCS KRT19 TMEM184A WRN GDPD5 TRHDE PGAP2 TARS2 VRK2 FUT8 TMEM218 PAGR1 IFIT1 LENG9 ZCWPW1 SACK1E SLTM ARMCX4 FBXO4 CNP RNF185 RECQL ZDHHC4 ADCK1 PTGR3 GSDMD GUSB H1-0 IFI6 TNFRSF21 ETV4 PFKP CHMP2A SHMT1 USP13 MYO1B CORO1A WWC3 SACK1G RNF113A PLGRKT SLC33A2 TALDO1 ANXA6 ASAP3 FLYWCH1 CNGA1 IVNS1ABP TCEA2 VCPKMT DSN1 PABPC1L WASHC3 CRK PTPN18 CFAP251 TRMT1L IL20RB CHAF1B SCML1 PYGB STC2 CNBD2 PLEKHA6 GALK1 ILKAP MCAM MTMR11 HDDC3 GSDME RHOF SFXN3 SLC20A1 IRF3 EFNB3 CCDC17 RAB26 UVSSA PHF7 IGF2BP3 MCM6 NR1H3 BRCA1 TRIM47 TMEM147 PAPSS1 SHMT2 GEMIN6 EHD3 A4GALT PHF19 CLINT1 CEMIP EBP TMEM150A CDC42EP1 AMIGO2 GSTO2 PTRH1 TOP3A TMCC1 GPKOW MYADM ETHE1 BCS1L RNF141 MORN1 DLGAP4 INTS8 PYM1 HSPA5 PYGL PNMA1 OMA1 MCM5 RAD51 KHK ACBD4 TRIM27 UQCC1 SIPA1 PLCD3 SLC7A2 NPRL3 KATNAL1 XPC YIPF6 SLC25A29 TMEM45A TMEM92 RAB3GAP1 ATF3 FAM91A1 TPM2 STN1 TMEM129 FBXO17 TMEM116 NLRX1 CSE1L STOML1 DIP2B NAGLU SEPTIN10 CETN3 ARHGAP1 KNOP1 TRNP1 MLYCD TRIM8 OSBPL2 EWSR1 ITPR1 TDG HINT3 PLAU PLA2G6 TYMS FNDC4 TFPI2 AACS KRT7 SPATA2 IFI44 CYP4F11 BICRAL HSPD1 ARFGAP3 AFG3L2 PRPSAP2 ABHD14B HDAC5 PHYHD1 IPO13 MEPCE ADAM19 HERPUD1 CPNE7 TMC8 ETS1 FKBP3 OPLAH BMP6 PNP MAN2A1 STARD7 PIGV FHL1 DNAJC6 HERC5 ENTPD5 CCDC43 INF2 C15orf40 CRTC1 C6orf62 ARL14 CDYL EHMT2 TNK1 CSRP1 JRKL ICAM1 FASN HYAL3 FDFT1 IL1A CDC7 WDR83 ATF4 CTNNAL1 LGALS1 CD40 GYS1 QRICH2 OASL RNF13 AIF1L EIPR1 RIGI NIT2 ZNF362 MLH1 INVS PSMD13 CHST14 TESMIN PCSK5 CHRNA5 QPCTL ATMIN RCCD1 CYP2B6 MRPL21 RFXANK E2F2 ERCC6 B9D1 DERL2 TXNDC11 ALOX15B CLU ITGB8 MED12 EZR PDE2A ICAM3 AKR1C1 LETM2 RNF145 SMARCA1 RNPEPL1 LDOC1 PDE4DIP SERPINB1 EMB IFNGR2 TAS2R5 SFN PIGQ PGM3 PLXND1 C9orf72 FBXW8 HSDL2 GTF3A TRAPPC6B DAGLA ELMO3 THAP5 SCD GALE MRPL45 PSME3IP1 NIT1 CACNB3 UPP1 UBE2Z PRKAG1 RBPJ ERMAP COPG1 VRK3 ZBED2 TMCO4 TSPAN4 SLC2A11 RUSF1 DRC8 DUOXA1 MTIF2 NNMT ACLY RELL1 AGPAT1 SLC35B4 TXNRD1 ADTRP GMCL1 ZNF185 UBTD1 TMEM62 SPA17 ADIPOR1 CUL9 PARVB ITPA RBM38 FLYWCH2 BAZ2B MYEOV MAGEF1 COG4 TMEM14C FKBP9 LAMB3 NME3 S100A6 B3GALT4 SERBP1 MRPL2 FHL2 TEX261 DNHD1 CDC23 ACYP1 GSS ANKRD65 RLBP1 SLC39A4 HMCES CYP26B1 MOCOS UQCC5 FOSL1 NUP58 TIMM8A ATP8B3 SPATA20 HMG20B ESRP1 ITGB4 TMEM134 CNIH3 OSBPL1A PRIM2 RABEPK PIGP HNRNPH3 ALDH16A1 MYO1D SLC2A1 KLK8 ISG20 GRPEL2 LBH OSBPL6 ADAMTSL4 SLC39A7 COQ4 KRT6A SUMF1 ACTA2 THYN1 TRADD UROD TEX2 DCAF10 PHF20 LAMTOR2 ME2 KRT18 OLFML2A IBTK ANKRD13A PTPRS MUC1 UBAC1 KRT14 DHTKD1 MLST8 TMEM63A KLHDC2 HEXD PROCA1 STAT6 PARVA COQ5 WARS1 ARG2 AVL9 TOP6BL KNTC1 IMPA1 CARD11 FUZ TIPIN COPS7B PCID2 ACP6 CENPH OR51B5 LHFPL6 ZC2HC1A PRMT3 SCARB1 ZNF768 TNFRSF12A RPRD1B SURF1 NKAP TRIM65 METTL23 DKK1 STK16 SQSTM1 NMRAL1 GPATCH11 PKP3 TRMT61B TYSND1 NEMP2 MNMIP1 NUP50 MCCC1 CAVIN2 HAPLN3 RPL22L1 ABTB3 LASP1 CUL7 USP22 REXO5 AMZ2 EPS8L1 PGLS SOX9 WDFY1 MOSPD2 CNOT10 KYAT3 ACTA1 PHLPP1 RIPOR1 LRSAM1 IGFBP4 XRCC3 AP5B1 CDC45 MYO1C PRAF2 SARS2 RPS12 BABAM2 ACOX1 PGGHG MPP1 OSGIN1 PKP2 TMEM256 ZNF862 RHOBTB1 C8orf76 AGBL2 TMC6 SMARCAL1 ARHGEF39 CBR3 FSTL1 RABGAP1 HRCT1 CCDC68 CUEDC2 ECM2 ADGRF1 KAZALD1 ANKMY2 STAMBP HOXB9 HEXIM2 KLHL22 PHF1 SH3GLB1 LAMA3 GPR161 STAMBPL1 TSPYL4 ATRIP LDLRAP1 CYREN FYB1 DUSP9 NRP1 SLC18B1 AGK PDPR PAAF1 GOLGA1 SEMA3B DDAH2 BLTP3A STON1 CEP192 NMRK1 BLVRB CAPZA2 DNAJA3 EIF2D MDK ITGB7 FBXO6 LIPG SRPRA FZD2 VPS35L STAC FBXL16 CFAP97 EXOC1 ZDHHC20 TMPRSS4 POLR3GL CERS1 STMP1 RAB27B SLC16A13 PORCN CAPNS1 RSPH3 AMMECR1 DSCC1 EFS COL1A2 ARHGEF1 RASSF1 FN3KRP STAT5A DYSF KDSR FGGY WDHD1 PIM1 NUDT2 ATG10 ACAD10 SPG11 PREX1 GTF2H5 TNPO3 ARFGAP2 EIF6 UBL7 IRF5 IL33 NIPSNAP2 CLIP1 PLD3 NT5C CAPG BOD1L1 NRAS USO1 SLC49A4 PLEKHA4 WDR13 ALAS1 CAMK2N1 FCGRT TTC12 REEP2 TGFB1I1 GPR137 CCDC9B SPOCD1 NQO1 HSD17B2 MT2A MGST1 TCIRG1 CBLC PMS2 AGER VEGFA SERPINB13 CCNO GALNT1 PKN1 MARVELD2 RNF167 ZP3 GPSM3 IL33R PRCD MRPS21 PSMB8 STING1 PHKA1 IMPDH2 SPIN4 OSBPL9 FTSJ1 MYO19 TTC7A MAU2 ARSI TACC1 ACTMAP IFI35 KRT85 PTPRH STARD3NL MED18 HS1BP3 PRRG1 SFR1 GAA CFAP53 BBS2 RPH3AL PEX14 ADCK5 SPAG4 EML3 PRRT1 PLEKHA7 SLC27A3 PDCD2 ANKZF1 FNBP1 TAF6 FCHSD1 SLC35A3 SMPDL3B DDR2 FARSA DLK2 NT5DC1 SSH3 FOXL1 MRPL33 OAS1 SIGIRR AFAP1L1 GZF1 NLRP1 IL1B PRKAR1A CEBPB VILL TM7SF2 ACTG2 VIM NAA80 LRRK1 TIMP3 KRT81 MVD MKNK1 VPS39 MALL PSD4 RASGRF1 AEBP1 RTKN CEP19 PPM1M LRRC59 NFKB2 MYBL2 ADORA2B MYL9 ZSWIM7 MKS1 GJB4 AGR2
